Paper: PMC3688980
Gene lists read by software from the paper's tables and supplementary files (Rummagene). Names were converted to human gene symbols, whatever the organism studied; row order is not kept.

Column: pone.0067252.s007.xls-Sheet1-Gene
Caption: of genomic mutations [29]. We identified 173 genes which showed evidence of alternative splicing (**Table S2**)  Transcripts which showed evidence of alternative splicing. (XLS)  Click here for additional data file
Genes (161): H2AJ MYO6 NIPAL1 JAM2 MYO5A CAPRIN2 SFSWAP NAGA TIMCC MEF2D TOPBP1 ZNF181 HERC4 ZNF335 SAMD8 GNL3 MTHFD2L PTPRM GGCT PRKRIP1 MINDY1 HNRNPUL2 TENT4A MDH1 HSD17B7 RBM15 POU5F1 SELENOI ATXN2L PACRGL DNAJB2 RAB1A MNMIP1 MYO19 YBX3 DIXDC1 APOO MEAK7 TIAL1 TPD52L2 C9orf72 TBC1D3G NFE2L1 SLC35B2 WDR89 POLB TMEM222 ELOVL6 SMARCA5 GOLGA4 MBTD1 RHPN2 HIF1A ARAP1 GM2A GPR50 NFKBIE GULP1 HGS PSPH ZNF510 RHOC CGGBP1 FKBP15 SMC3 GPATCH2 NOL8 ACSL1 LRRC37B ARID3A IP6K2 BKGD PLEKHA7 DMKN RPA3 LIMA1 MPHOSPH8 PRKD3 TYMP CPSF1 SNX7 TRIM28 ZNF770 MYOF AMIGO2 GNAI2 TMEM242 MRPL55 ZC3H7A CCDC91 SCO1 ACTR3B SH3D19 SECTM1 PEX14 SBF1 ATG4C CPLANE1 AMBRA1 PARP4 RUNX1 ASCC3 CLEC4A GPBP1 POGLUT1 ITGAE AHCYL1 KTN1 TFCP2 LDLRAD3 RASSF8 RND3 RPF2 ABCA10 SIN3A SMN2 BCAR3 TXLNG C2orf68 PHF8 PQBP1 FPGS ID2 SNAPC4 CDK11A JARID2 LRRK1 PPIH ATP5F1E LTBP2 WSB1 SPDL1 MBNL1 LARP4B NADK2 PRPS1 RPS24 RBBP5 VEGFA SMARCD1 SLC9A8 ORC4 NAV2 DENND4B DSTYK AKR1C2 RHOT1 ADCY6 SIPA1L3 CIZ1 NAPRT CYP2R1 POLR2B LARP1B PAX9 CAST EFNA3 CBL CDS1 WWC3 COL4A5

Column: pone.0067252.s008.xls-Sheet1-Unnamed_0
Caption: evidence of alternative splicing (Table S2). Twenty three of those are also differentially expressed (**Table S3**)  Overlapping genes that showed differential expression and evidence of alternative splicing. (XLS)  Click here for additional data file
Genes (22): GGCT ATP5F1E LDLRAD3 SH3D19 GNAI2 TMEM222 NFE2L1 ZC3H7A RND3 ACSL1 ID2 HSD17B7 RPS24 GPR50 PARP4 GM2A MYOF TRIM28 GPATCH2 PRPS1 CDS1 TENT4A

Column: pone.0067252.s006.xls-Sheet1-Gene
Caption: a total of 2015 differentially expressed transcripts (q-value <0.05), 1680 up-regulated and 335 down-regulated (**Table S1**)  List of all differentially expressed genes and uncharacterized transcripts (q<0.05). (XLS)  Click here for additional data file
Genes (1672): PRDM4 CHID1 ANGPT4 RASSF6 SPG21 NCOA6 LY6K BNC1 STRA6 F2R NHP2 MID1IP1 TENT5B SLC22A15 FAM120A GADD45G EDC4 LDOC1 ADAMTS1 SNX11 SLC20A1 ATP5MC2 TOB2 SIAH2 PLPP3 SIGMAR1 VDR PDIA3 PSMD3 ITPRIP PC MYO16 FGFR3 TNPO3 CCDC85B HLA-F NEDD4L FOSL1 CALM3 CIC TECR NPM3 RANBP6 ATP6V0A1 ABHD17A ATP10D MAP3K9 PRDX6 CHST3 AZGP1 TOB1 AXIN1 CAVIN2 ARHGEF1 FOXD2 PSME2 ARC WASF1 IL6R POGK SURF4 S100A10 MAPRE1 CLK4 QNG1 DNPH1 COLGALT1 RPS20 PSAP BAIAP2 AVPI1 CDC73 GFPT1 TRAK1 LSM4 FAM20C WASF2 SEC61A1 CYB561 SEC24D EMC10 COMT AGTPBP1 SCN3B RAET1E QSOX2 CITED4 SYDE1 MAOA CAPNS1 RP2 PPP2R2C IPMK LAMP3 TPI1 HSPBAP1 KDM6B PSMB5 ZNF787 CEACAM1 AREG PIP5K1C JDP2 HPCAL4 SLC16A4 RGS3 RPL10A CLDN4 TMEM205 HOMER3 COL6A1 MYO10 HABP4 QRFPR TUSC3 WDTC1 NRP1 CSTA PRPF8 SMG9 ELF4 NALF2 HS6ST3 PROM2 MINDY3 ZNF275 SIRPA IRX1 ETV4 SSRP1 HEXB ZBED3 SLC9C2 PSMB7 PAQR5 CREBBP FOXO1 LPCAT1 IL1B VSIR CAMKK1 ANPEP IL17RC LAMTOR5 ZNF217 GLUL SMARCD2 ZC3H12C CASP14 GRB10 NNMT RNF7 SGTA ATP5F1B GCNT2 NANS IGFBP7 ARF1 GPAM EZR HAPSTR1 MYLIP SLC30A1 MRPL22 TRAPPC1 HEBP2 ZNF263 BBC3 ULK2 TMEM51 PRNP SCPEP1 RRAS CAPN2 AP1M2 B4GALT5 IGFBP2 ADTRP CD63 S100A16 PAIP1 RPS4X RPL29 EXD3 NTSR1 EFEMP1 SSR2 KIAA0040 EEF1A2 FOXF2 ARSJ IER5 EPM2AIP1 PTBP1 ACSS1 RTN4R TP53 SCD KRT6A CYP4B1 ZNF189 ACOT7 CAMK2B RBM47 MPZL1 MALSU1 NABP2 H2AC25 IL31RA SERPINB5 STX10 MKKS LAMP2 LGALS1 GGCT PPP1R3D QSOX1 FAM3C TRUB1 FADS2 PTER TRIM44 SERTAD3 COX5B ZNF227 UBL4A SCNN1B EIF1 AMPD2 MMP28 COPRS CCN2 AEN CCDC124 RBCK1 FLOT1 RPL11 CAMK2G ANKRD13A KLHL21 RAN ADK STAC AP1S1 CDO1 WDR45B PPDPF SH3D19 RHOD SELENOP BOK TACSTD2 KLHL29 XBP1 AFG3L2 CALU TNFAIP3 GPR153 SCNN1G PGM2L1 GPATCH1 GAS2L2 SDC4 MAML3 POM121 VAV2 CDKN2D CCDC159 RPS2 SETD1B UVRAG CDKN2AIP NDUFB7 PDCD4 KLF16 CBX6 ZBED4 TRIM41 ZNF280C NIPAL2 EIF4EBP2 MDH2 POLR1F TRIM28 MEX3D CDKN1A ARAP3 BDNF RASSF5 NUCKS1 ZBTB14 CERS2 DBI SMIM11 TRAPPC8 EVC POLE4 KLHL15 UPP1 PITPNM3 COA6 NDUFA1 TNFSF9 ANAPC11 LDLR H1-0 UBE2C CCNI FTL MED24 RGMB CCNG1 EVPLL LYPD5 NQO1 BRK1 ATG101 HROB CTSF RB1 TREM1 ERGIC3 CCM2 OLFM4 ARHGEF35 RPL19 TIMP1 GAB2 SLC52A2 CXCR5 RPS6KA1 SYF2 ARMC12 ZNRF3 TENT4A PINK1 HMGB2 AP2S1 RNH1 PIGM YDJC PLXNA1 MICAL2 SEZ6L2 SLC7A1 LTBP3 GSE1 ETHE1 GSR NXN MBOAT1 KRT80 PRDX4 CTDNEP1 HHAT HERC6 STC2 FBXW7 ATP6V1B2 EFNB1 KIF18A CHKA ANTXR2 AHCY PSCA IMPA2 TMEM38A PPP1R15A ID2 GSTP1 NECTIN2 KRT85 SUMF2 SMIM3 RGMA DYSF CCDC88A NDUFS6 EHD2 KATNB1 GJB3 HSPA13 INSC SPR CHRAC1 RPL15 NACC1 SLC36A1 EFHD2 AAR2 NBPF14 EFNA2 COL4A1 THSD4 SMARCA4 KRT10 NDUFAB1 PSTPIP2 FAM156B S100A2 MAD2L2 ARRDC4 NIBAN2 DYNLL1 UQCRH MEX3C GPRIN1 THBD DDX42 TTC9 PSMD14 PRDX5 ARL5A RPS7 F3 BLVRB TMEM184B HSPB1 PLOD3 SACK1E USP54 STK40 ATP5MJ EDA2R FAM43A TKT GNS SUCLG2 KIF3B PROX1 SERPINI1 CDK2AP2 SAT1 CORO6 KLF4 CYP4X1 RPL39 PARP4 DUSP5 ACSL3 NXPH4 CSRNP1 SLC7A5 NRG1 RARA GLYATL2 MAP4 NPY1R CEP170B ZNF655 GPR50 TMED9 CD276 FXYD5 TP53I13 ABTB3 MFSD2A KLRG1 FBXL18 TUBGCP2 RHOU FAM89A PLK2 RBM10 ADCY9 HS3ST3A1 MAN2A1 PVR SLC2A1 BCL9 NPC1 SNCG SPRR2D RPL34 PRSS8 ZSWIM4 MICOS10 TLE1 PDCD5 SERTAD1 STK35 H4C8 BAG4 LONP1 PALLD SLC3A2 PTGS2 PJA2 KLF13 SLC25A5 TRNP1 RPS19BP1 ARL3 SLC37A2 ABHD8 NAP1L1 GIT1 THNSL1 BRPF3 SLC7A11 FSCN1 RAB32 DMBT1 RPS24 EZH1 IFI27L2 ADAM19 CCDC149 PITPNM2 ARHGAP27 DOHH HSPA1A CTAGE4 PDGFA MIMS2 RPS14 KCND1 NAA60 SLC26A2 ITPK1 CCN5 ANP32B DGKH TBC1D20 IFIH1 SYMPK CRHR2 CEACAM19 PRKAG2 WBP2 HMOX1 UQCRB GSDMA SEC11A NFIL3 CYSTM1 PPIB VAT1 ZNF317 CDR2L SCOC ANKRD50 FAH BTBD6 EIF3K G6PC3 GNG11 DNASE2 ITGA10 ATP5ME HSD17B10 GIMAP8 CCDC71L SEC13 PHF6 RPLP1 FLRT2 IVD NDUFS4 DBNL EID2B VCAN SULF2 LARS2 SPINK1 RPS27A DHCR24 TMSB10 UBL5 PDK4 LYPD3 FOXJ2 PRKCSH TFCP2L1 CTH CEP76 CD82 ALKBH7 BAHCC1 ATP5MC3 HDDC2 C18orf32 PSMC4 MEN1 IGFBP6 CBY2 TXN PPIF CAT MAP2K3 MLKL GSPT1 CTSL SRD5A3 TPBG ARPC5 UNC13B AP1M1 TLR3 THEM6 DUSP7 SNRNP70 BEX3 GCC1 GABARAPL1 ABHD17C FAM171A2 SCARB2 NENF LURAP1L SLC9A1 JADE2 DPM3 EFNB2 MMP15 SLCO2A1 IFNGR2 PATL1 F12 ANGPTL4 RTTN KCNS3 IFI44L PRRG4 LIPG TRAP1 TOR4A SRCIN1 SRI RPS9 TMEM38B CRTC3 TGFBR2 RPL22 C11orf86 CHPF CGREF1 ZCCHC3 ZC3H13 RPL35 MED9 ECE1 INAVA ESRP1 MME SYT15 STEAP3 RPL28 TNFRSF11B COPS9 ALOX15B KRT7 ARID1B RBPMS GPC1 TESK2 HEY1 TUBB2A EIF4EBP1 JUNB ARHGDIB CLGN CD74 TMEM259 RPL41 LIG4 SGCB TICAM1 HNRNPL MRPL54 COG2 AP2A1 ABCD1 TIMP3 ZFP36 NKX1-2 EEA1 SLC16A3 U2SURP SDF4 CST3 TOLLIP NLRC5 UBA52 CNNM2 DYM RSAD2 RPL23 CEBPB AGTRAP RPS17 MAL2 BHLHE40 SPSB1 ATP9A XRCC1 PI3 HSPA8 H1-2 GBF1 CYP4F3 TMEM47 RNF26 KLF3 CFAP36 ADO VRK2 PABPC1 TNNT1 UBALD2 KIF21B EXT2 ENG VGF FAM50A PFN1 UTP3 OAS3 CCND2 SQSTM1 KCNE2 CUEDC1 SACK1G SLAMF7 YBX1 RPS3 CDCA7L MYDGF ALOXE3 ZNF639 PRPF19 ATOSB EPAS1 VRK1 ABCA1 TSPAN14 SAT2 UBE2R2 TAOK2 TXNIP IFI6 RPL38 RNF24 C19orf33 PRDX2 CEBPG TATDN2 CHCHD10 PTGS1 GALNT2 CISD1 NCS1 PGBD4 SEL1L3 FPR1 CTSZ ZNF396 TMSB4X CSF3 AAGAB CRB3 DNAJB1 MRPL41 BICDL1 MMD NBL1 NOMO2 CLPTM1 MGST2 SLC39A7 ZNF205 OCIAD1 COMMD7 PTX3 HOXB9 TRIM47 RTL8C YAE1 PTGES SLC25A39 RPS25 GAA DCTN1 RAMP1 ABHD15 GNB2 ADORA2B RPL7A ACSL1 CNOT3 AFG2A BLMH RPL6 SCAMP2 THOP1 RERG KIAA0232 BCL9L SLC30A9 RGS16 KPNB1 FRRS1 MR1 RABAC1 ZNF146 BRD1 CDCP1 SRPX2 RANBP9 ADM2 APMAP DNAJC15 ACTG1 WNT7B CTSA BST2 CGA PHLDA2 ADGRL2 TRIM29 TSPO KRT16 DRAP1 NINJ1 SH3KBP1 TGFBI SREBF1 TMEM128 RPS27 TMA7 TMEM184C ZBTB40 ETFB DDRGK1 AIFM1 SDC3 FBN2 PGD RXYLT1 CLMP REPS2 KANK2 SLC16A2 AQP3 MLPH TNRC18 OSBPL5 MTCL2 CTSH ARID4A ST3GAL4 TRIB1 FZD6 DHRS3 ASPH ERAL1 PIGT RAC2 LGALS7B FBXO27 ISG20 KLF10 FKBP8 CLDN9 TFE3 SSNA1 LDLRAD3 PTPRE AFAP1 RNF19B ZNF213 ZCCHC17 KIF1C TTC13 ITGB2 TPM3 DHRS7 MCTP1 GPT2 CACNA2D3 SLC6A8 KHDRBS1 DIMT1 NEURL3 CPT1A NHSL3 GFOD2 IRF2BPL KLHL36 MXRA7 SAPCD2 AKT1S1 DDT RPS19 SH2D2A PODXL2 KIF3C KCTD15 HPCAL1 KIRREL1 AGGF1 RALB TRIM25 PYGB LIN7C TNIP1 SLC25A48 SMG6 SLC1A4 RPS15 ITGB4 BTBD2 TPM4 TSPAN5 SERTAD4 UROD STN1 ZG16B TMEM161A KANK1 CALD1 ATP6V1A URM1 TNK2 ISG15 ZFHX3 LRPAP1 RBM19 MZT1 TNFRSF10B PHC2 C19orf47 CD9 DUSP4 MGST3 RPS26 PLAUR MIEN1 UQCR11 ANKRD9 C1orf198 USP12 DTX4 NUP210 HNRNPA0 TINAGL1 DCTD NOTCH1 ATF4 SOX12 FRMD3 TFAP4 TRMT10C SPRED1 RPL21 FAT2 PLPP2 PSMB6 MUL1 IFI44 CHN1 SRSF6 PHETA1 TRIM69 TRMT2B EGLN2 ZBTB41 UQCR10 SLC12A7 MAP1LC3B2 IER2 GAPDH HSPB8 GPI RAB26 OTUD3 RPL3 GTF2IRD1 IL27RA FTH1 COL17A1 DDIT4 HINT1 TMEM61 ZNF25 HADHA TTLL12 STX8 SHISA5 CYB5R3 GAS6 GPR87 ZNF329 ALG12 SLC75A1 S100A8 S100A4 COTL1 CD34 TNFRSF12A FIZ1 MT1E SHISA2 ARHGDIA RGS12 RHBDF2 LTF IDH1 CCDC85A AMZ2 MKNK2 IL18 CCDC6 SCARB1 GTF2H5 BIRC5 ALCAM ATF5 SSR4 PDK3 RPS23 EID2 FAM133B INTS7 CDC42EP4 MPST NFE2L1 GPATCH2 TBCB APOL6 COXFA4 SMPD1 HM13 HIC1 SLC39A3 TBX3 ZNF326 TJAP1 BNIP1 RPS12 IGSF3 RBSN EIF5A BOD1 SYNPO ENTPD3 RPS6 CA8 TTYH3 GNPAT GNA13 RPL37 S100P BAG3 SLC35C1 MSH6 ATP5PD RRBP1 COX4I1 PGM1 COX6C FAM241A H2AC6 JOSD2 ACACA GADD45A CARD10 C1QTNF1 SPTSSB SPAST SRF NUCB1 RPL12 ADGRB2 SMURF1 CTSC NFXL1 CCNA1 NSMAF CEP19 IER5L LSR SIRT6 RNF152 SRMS FZD8 SDC1 IARS1 ABCD2 PLEKHA4 PPP1R18 PPP6R1 MICU1 LIMK1 SACK1F DUSP23 PHLDA3 RPL32 MYC BMP2 LRRC8A RPN2 NR1H2 RPL23A PIN1 STK38 SLC61A1 LTBP4 ZNF467 RPL7 MANBAL NUPR1 ZSCAN16 ABR HR ANXA1 DGKE OAS1 TMEM109 TGFBR1 SNAI1 MANSC1 ATF3 CA11 RXRA FAM151B PDIA6 PXK TNFSF15 SLC44A1 PTMS PLOD1 SMIM29 RPL24 NSMF TCERG1 ENTPD6 SCARA3 FOXP4 MAP1S PIGG ALDH3B1 OTUD1 HRAS SDCBP2 SLC67A1 PPT1 SMYD4 HSD17B2 MRPL45 MGST1 RIDA NGFR SDF2L1 KIDINS220 ACO2 SLC25A6 IDI1 SLC35D2 SMAD1 FAM168B PALB2 AHCYL2 ATAD5 DEFB129 GJB2 PIM3 B4GALT1 INPP5D UST STRIP1 YARS1 RPS16 NUCB2 GNAI2 GDF15 KRT18 BCL7A ADSS1 MAFB USP1 TMEM171 LMO4 TMEM250 SNX22 SGPP2 WFS1 HNRNPA1L2 FILIP1L UNC119 SPTLC3 ST14 TMEM11 AP2B1 ZDHHC7 PTAFR PLAU CHMP4B RPL10 HSPA1B DLG3 CBX4 EEF2 CHPT1 LRP5 EPN1 SOX13 KLK5 SMOX CDH4 CD58 PEX11B ZNF524 DGAT2 NLGN2 MMP2 CLSTN1 FAM131C SLC6A6 FAT4 SLC19A2 HMGA1 SPRY4 UBE2D1 LAPTM5 DCTN3 GJA3 PPP4R4 PCTP CALHM2 MIDN ZFP36L2 PTPN1 PKN1 CCDC88B CIART KCNK5 PDIA4 SH3BP4 PLEKHM2 TSSC4 ZBED2 GRN ACVR1B DPY19L3 RPSA C1orf115 MIOS ST6GAL1 TCEAL9 UBE2B MBOAT7 DDA1 TMEM255B ISM1 SYBU LIMS1 CPD PHLDA1 RNF135 SLC41A3 RRM1 CRTAP PCBD1 DDX60 IFI27 NOP10 NPTXR PIGS OCRL LMF1 MLLT1 HMGN3 KXD1 SNRPA RPSA2 CDC25B COX7C KDELR1 SLC35F2 EMP3 CAMP ZNF318 CTU1 P2RX7 KCNN4 PTPRF ADGRG1 RAB3GAP1 PEA15 ARHGEF5 REEP3 HSD17B7 CXXC1 PHF19 TCAF1 ZC3H7B S100A14 CUX1 PRICKLE2 GDI1 ENO1 SRGAP2C NCLN NOMO3 CCND1 ANKRD13B LCN2 ELOVL5 RPL37A CLCA2 PSME1 TUBB6 MT1X CHGB COMMD6 RAPGEF5 KIFC3 POP7 SNRPC CD81 RPS11 TMEM258 PPP1CA DYRK2 BCAP31 KIAA1217 ASS1 CORO2B PHGDH SELENOW DCAF7 SOX9 IL1A RAB3D GRPEL2 MIMS1 EPHX4 RAP1GAP2 FLYWCH1 ERMP1 FRAS1 ARL4C ERP29 ZMYM5 NPAS3 PKP2 ANTXR1 GNA12 ARHGEF4 TMEM9 CARD19 TRAPPC3 CASP4 SERPINB1 PARK7 PRPS1 NCOA5 TBC1D2B CASC3 SMIM7 MTR ADSS2 LMAN2 CDS1 EMP1 GPX1 TOP2A ATP5F1E DUSP22 NT5E PCGF2 SH3RF3 ZNF629 GBP3 COX6B1 RCN1 DEF8 NDUFS5 RPL14 LATS1 KRT15 ENTPD2 SEC11C KAT2A JPT1 BRI3 DAD1 FXYD3 CFAP43 RPE65 CDC42EP1 AOX1 BAK1 PRX SFRP1 EML2 CALR NDUFS7 GALNT6 GM2A CBLB NMT1 C1orf210 ZC3H7A SAA1 EFNB3 SREBF2 ANXA3 CEP112 SMARCAD1 CD99L2 DNAJC5 ACBD6 CNOT12 HNRNPU MOB3A MTHFD2 BEST2 CD70 CHMP5 GABARAP BLOC1S4 ASNS TRAF4 PTTG1IP SPTLC2 NEK2 PTPA TIPRL LCE1B GABRE ASAP3 SPATS2L SMARCB1 RPL27A HSPD1 CRCT1 SLC39A14 DENND1C MT2A ELOF1 TNFRSF10D FUCA2 ITGA9 PSMD7 KRT5 TP53INP2 BCAS4 GPNMB DUSP6 USP18 IL1RN KCNIP3 LRRK2 CCDC80 PLXDC2 FAM110A SSU72 GPRC5C GALNT18 SLC35A4 IFIT3 SLC10A3 SNCA CLIC3 RAB5B AK3 RPL17 STEAP1 RARB S100A11 IRF2BP1 SUSD2 FGFBP1 TPM2 LYPD1 LSM7 RAB27B CAPG B3GNT3 SP6 FUT3 CD99 TOMM7 BLVRA MSN VDAC2 PUM3 SERINC2 BLID PANX2 SLC7A2 EPHA2 DNAJB12 RPS8 CCN1 TAGLN2 AKT1 NIBAN1 KCNT2 CLMB UBE2O RPS10 ANKRD46 FRY S100A9 ITPR3 LY6E NPC2 PMS2 LCMT2 HNRNPDL SLC39A13 NUFIP1 KLF8 EFNA1 VPS4B MAN2B2 ULK3 ZNF319 DDX52 SFN B3GAT3 ZBTB7A RPL8 CBX2 HSPA5 UBXN6 AGPAT2 HBEGF LASP1 PTPRG PLEKHM1 RPS28 PXDC1 FZD7 SPTBN1 TNIP2 MYOF TMEM219 NETO2 CTC1 IQSEC2 PARD6B GRAMD1B TMEM222 VANGL1 HMGB3 ABLIM3 B3GALT4 NAPB PNMA8A ZNF436 TACO1 CPNE2 PAQR8 PIK3C3 SLF2 COX7A2L GOLM1 HMG20B TRIM37 RPL26 HIVEP1 TBCD WNT9A HLA-E MTX2 UBL3 UBE2L6 KLF6 HSP90AB1 PHKA1 SGPL1 PRELID1 ORC5 DSG3 NFIX GLRX MED19 TBC1D16 SPIN4 RPL30 TCOF1 ZDHHC18 ANKRD2 SACK1A PPP2R3A RPS18 CYC1 DAPK2 TNS4 TP63 PLCH2 FASN TNFSF14 RNF187 ZNF274 HDIP1 GPR137B PRODH SCYL3 KRT6B RPL13A RPL35A EDA DTX3L STMP1 DTX3 TRIM21 P4HB COX7B PDE1C HDAC9 FBLN1 IPO5 LAT2 ATRN TRIB3 NDE1 UNC5B PTPRS IFITM3 PSD STMN3 PAQR3 PAQR4 UPF1 RTL8A HTR6 KHNYN ETNPPL PSENEN ERMAP MIDEAS ALDH1L2 INF2 UBA1 SYNGR2 FAM199X AGPAT5 CXCL2 RND3 PRRC1 TNC BSG ETNK2 KRT14 QPCT MYO1D RNF43 MICU2 NWD1 XXYLT1 SNRPD2 COX5A MTLN CCDC167 BDP1 OSBPL1A PPL PAX8 CMTM4 GPX8 AP3D1 PPA1 HSPA4L SCAF1 C3AR1 APOL2 EDNRB

Column: pone.0067252.s009.xls-Sheet0-Upstream_Regulator
Caption: of the possible transcription regulators whose target genes were differentially expressed are detailed in **Table S4**  IPA transcription factor enrichment analysis presenting all transcription factors that may have influenced differentially regulated genes. (XLS)  Click here for additional data file
Genes (222): ITGB3 MAPKAPK2 IGFBP2 JUNB AR AKR1B1 STAT2 THRB CD2AP SLC2A1 MAP3K4 TRH L1CAM RBPJ KLF15 TIMP1 CDH4 RALA CRTC1 AKT1 OSM STX2 RSL1D1 SIRT3 SIK1 UBA7 ATF4 IRF5 IKBKB ATF2 LAMA1 HOXB5 AMBP HGF FGF2 SMAD7 SCUBE3 SPOCK1 GNB1 PRDM1 FGF3 IGF1 RARA BRMS1 ITGA4 IFNL1 CYP1A2 FGFR4 WNT3A DNM2 TMBIM1 GDF15 GIPC1 LTB4R2 KRAS CEBPA HEY1 TG LHX3 FST PRDX6 NRF1 SRD5A1 JUN LAMC2 GNB2 GRB2 HDAC2 IRF7 TNF NOP58 IFNA2 CGA ITGAV CSF2 SRD5A2 FOXO3 TRIM24 CREB1 SFRP2 DDT MADD FANCA OBP2A MAML1 IL1B SEMA3F HNRNPA2B1 S100A12 ABCB1 EGFR TGFB1 S100A4 HRAS ID3 PPM1A CCNA1 BID TP63 FOXN4 CSF3 VTN ITGA3 HEYL DPP4 PMCH TSC2 LGALS1 USF1 IL13 ERBB2 ADAMTS5 MAP2K1 EGF TCF4 ISG15 PROP1 ACACA FBLN5 CLDN1 ALB S100A14 THBS2 ERN1 SOS1 MMP7 EIF2AK4 RAF1 FGF7 KRT14 PNPLA8 SMARCA4 XDH HOXD8 DLL3 PTH PAX3 CUX1 OBP2B CTNNB1 FOXA2 MTA1 EDN1 TLR3 IL10 RND3 LHX4 FOS MAP2K6 CCL18 MYC DDX54 SLC13A1 APP VEGFC PPRC1 LILRB1 ESR1 SMARCB1 ATF3 ATXN3 FOSL1 TFAP2A RASA1 STK4 NKX2-3 CHTOP SOX18 ETV5 SCGB3A2 GNRHR PIK3R1 CEBPE MAPK8IP1 ACLY HDAC1 FANCC ITGB1 DUSP1 TGFB2 HOXA10 CLDN7 COL18A1 PCYT1A DGAT2 KCNMA1 XRCC5 STAT3 MBD2 MAPK1 PRL CHUK NKX2-1 ITGA5 SCIN GPAM CDC27 THBS1 IL1RN MIF MIB1 PEA15 NOTCH1 PGK1 CCL1 MSX2 SRC VIM FGF10 CYP1B1 AURKA ALDH2 DLL4 PBX2 PTEN ID1 GNA15 FOXE3 DNASE2 IL3RA ETS2 LTB4R
